Paper: PMC9026694
Source: Rummagene, which extracts columns of genes from supplementary tables. Genes are given as human symbols even where the study used another organism, and not in the table's order.

Column: 12876_2022_2268_MOESM1_ESM.docx-3-Symbol
Caption: Boards of the individual hospitals that participated in the study (HREC ref 2005.075 and **1**)  Additional file 1. Table S1. Clinical details of IM-GC and IM+GC patients used to characterise CD10 and Das1 staining. Table S2. Subtyping of IM samples after endoscopy/gastrectomy and again prior to current study. Figure S1. Subtyping of individual intestinal metaplasia glands. Table S3. Clinical details of IM-GC patients with samples used for gene expression profiling (HG-U133 Plus 2.0) Methods. Figure S2. Serial biopsy sections of intestinal metaplasia stained with H&E and CD10 (OPAL™ multiplex immunohistochemistry panel). Figure S3. Digital quantification of Das1 staining on intestinal metaplasia glands using an overlay. Table S4. Differentially expressed genes (DEGs) in complete and incomplete IM samples. Figure S4. Unsupervised hierarchical clustering of all IM-GC samples using differentially expressed gene list. Table S5. Significantly enriched KEGG pathways in complete IM determined using ssGSEA with IM-GC samples
Genes (29): ADRB2, APOA4, CCL25, CDH3, CLDN1, CPD, CTSV, CXCL5, F5, FAM3D, HOXA10, HOXA13, KHK, KLK11, MGAM, MME, MUC4, NUP210, PCK2, RBP2, RSPH1, SEMA6D, SEMG1, SFRP5, SLC2A2, SLC2A5, SLC37A4, SLC5A1, XPNPEP2
